Paper: PMC4771175 (part 4 of 21)
Source: Rummagene, which extracts columns of genes from supplementary tables. Genes are given as human symbols even where the study used another organism, and not in the table's order.

Column: pcbi.1004765.s016.xlsx-A_Reactome_gene_lists-NUP133
Genes (670): ABCB6, ABCB7, ABCC1, ABHD5, ABRAXAS1, ACOT1, ACSBG1, ACTB, ACVR2B, ADAMTS12, ADAMTS20, ADAMTS3, ADAMTS4, ADAMTS9, ADAT3, ADCY1, ADCY6, ADCY9, ADCYAP1, ADH1B, ADORA2A, ADORA2B, ADRA2A, ADRA2B, ADRA2C, AGO3, AK9, AKAP10, AKAP9, ALB, ALDH18A1, ALDH3A1, AMN, AMY2A, ANAPC10, ANAPC7, ANKLE2, ANKRD28, AP2A2, AP2M1, AP2S1, AP3S1, AP4S1, APC, APH1A, APOA1, APOBEC3G, APOC2, APOF, APOM, APP, AQP3, ARAF, ARAP1, ARF1, ARHGAP18, ARHGEF18, ARHGEF3, ARHGEF4, ARHGEF7, ARPC3, ARPC5, ARRB1, ARRB2, ARSJ, ASB13, ASCC3, ASIC3, ASIC4, ATG7, ATP1A3, ATP5MG, ATP5PF, ATP6V0A4, ATP6V1B2, ATP6V1C1, ATP6V1C2, ATP6V1H, ATXN7, AVP, AVPR1B, AXL, B4GALT1, B4GALT2, B9D1, B9D2, BAIAP2, BBS10, BBS9, BCAP31, BCHE, BCO1, BIRC3, BIRC5, BLOC1S1, BMI1, BRCC3, BRIP1, BTC, BUB1B, C1GALT1C1, C7, CAB39, CACNA1D, CACNA1E, CAMK2A, CAMK2B, CAMK2D, CAMK2G, CARM1, CASP3, CASP9, CCL28, CCNA2, CCT5, CD300LB, CD36, CD44, CD46, CD80, CD9, CDC16, CDC20, CDC23, CDC25A, CDC27, CDC42, CDC6, CDC73, CDCA8, CDH1, CDH17, CDH24, CDK1, CDK2, CDK4, CDK5, CDKN1A, CDKN2D, CDS1, CENPE, CENPP, CENPT, CEP131, CEP152, CEP164, CEP290, CHD3, CHEK1, CHMP4B, CHMP6, CHRM5, CHRNG, CHST13, CHST2, CHUK, CKMT2, CKS1B, CLDN23, CLEC4C, CLTA, CMAS, CNPY3, CNTN2, COL17A1, COL18A1, COL26A1, COL4A1, COL4A2, COL7A1, COL9A1, COPS6, COPS7A, COX11, COX6B1, COX7B, CPB2, CPTP, CREB1, CREBBP, CRH, CRY2, CSGALNACT1, CSTF2, CSTF3, CTDSP2, CTRC, CTU2, CUL1, CUL4A, CYLD, CYP1A2, CYP26B1, CYP27A1, CYP2C19, CYP2J2, CYP46A1, CYP4F3, CYP8B1, DBNL, DCPS, DDB1, DEFB106A, DEFB115, DEGS1, DGKZ, DGUOK, DHRS4, DHX9, DLD, DLL4, DMAP1, DNAJB1, DNAJB9, DPEP2, DPH1, DTX4, DUSP3, DUSP4, DUSP7, DYNC2H1, E2F2, ECSIT, EFNA1, EFNB1, EIF2AK2, EIF2B2, EIF3E, EIF3J, EIF4B, ELK1, ELOVL6, EPHA8, EPS15L1, ERBB2, ERCC2, ERCC3, ERCC8, ETS1, ETV4, EVL, EXOSC3, EXOSC5, EXOSC7, EYA4, F11R, F8, FAH, FANCA, FARSB, FASLG, FBXO4, FBXO6, FBXW10, FBXW11, FCN2, FDX1, FGF16, FGF17, FGF3, FGF5, FGF7, FGF8, FGF9, FGFR1, FGFR3, FLNB, FMOD, FOLR1, FRS2, FURIN, FZD1, FZD2, FZD8, FZR1, GAB1, GABRA2, GABRR1, GAPDH, GAS1, GATA6, GBF1, GBP5, GCLM, GEN1, GH1, GINS2, GJA8, GJB7, GLB1, GML, GMPPB, GNAI2, GNAI3, GNAO1, GNAT3, GNB2, GNB3, GNB4, GNB5, GNG10, GNG11, GNG13, GNG2, GNG5, GNG7, GNGT1, GORASP2, GP1BA, GPC3, GPC6, GPT, GRB2, GRIA1, GRIN2B, GRIN2C, GRIN2D, GRK2, GRPEL1, GSK3A, GSK3B, GSN, GSTA1, GSTP1, GTF2E2, GTF2H1, GTF2H2, GTF2H3, GTF2H4, GUCA1B, GZMH, H2AB1, H2AC1, H2AC6, H2AC7, H2AZ1, H2BC1, H2BC3, H2BC5, H2BC9, HACL1, HDAC1, HDAC10, HDAC6, HELZ2, HK1, HLA-C, HLA-DPB1, HLA-DQB1, HLA-DRA, HLA-DRB1, HLA-DRB3, HRAS, HS3ST3A1, HSP90AB1, HSP90B1, HSPA1A, HSPA8, HYAL3, IAPP, IDH3B, IDS, IFIT1, IFNA5, IFNAR2, IFT27, IGH, IKBKB, IL17RD, IL6ST, IP6K3, IQCE, IRAK2, ISL1, ITGA1, ITGB3, JAG2, KAT5, KCNC1, KDM4C, KIF3A, KIF3C, KIF4B, KIF5A, KLB, KLK13, KMT2B, KMT2D, KNG1, KPNA1, LAMA4, LAMTOR4, LARS1, LBR, LIN28A, LIN37, LMNB1, LOC102724197, LPCAT1, LPIN2, LY96, MADD, MAGOH, MAML2, MAP2K2, MAP2K4, MAP3K8, MAPK1, MAPK11, MAPK12, MAPK14, MAPKAPK2, MCM2, MCM4, MCM5, MCM6, MCM7, MCM8, MDH1, MEF2A, MGAT4A, MMAA, MMADHC, MMP11, MMUT, MNAT1, MRE11, MRPL15, MRPL16, MRPL17, MTMR2, MTOR, MTTP, MUC5AC, MUS81, MYL4, MYL6, MYL6B, NCAN, NCBP1, NCBP2, NCK2, NCOR1, NEURL1B, NEUROD1, NF2, NFIX, NFKB2, NFKBIA, NFKBIB, NFKBIE, NIPAL2, NKX2-5, NME1, NODAL, NOS3, NOSIP, NR1H2, NSMCE3, NSUN2, NT5M, NTN1, NUP107, NUP153, NUP155, NUP188, NUP205, NUP214, NUP35, NUP37, NUP50, OR10D3, ORC1, ORC2, OTUD5, P2RY2, PABPN1, PAK1, PAK3, PARP2, PATL1, PCF11, PCSK1, PDE1A, PDE3B, PDK2, PDPK1, PEMT, PFKFB1, PIGM, PIGV, PIK3C2A, PIK3R2, PIK3R3, PIKFYVE, PKMYT1, PLA2G3, PLA2G4A, PLA2G4B, PLA2G4D, PLA2G4F, PLCB4, PLIN1, PLK1, PLTP, PLXNA3, PLXNA4, PLXNB1, PMAIP1, POLE, POLE2, POLK, POLR1B, POLR1C, POLR2B, POLR2C, POLR2D, POLR2E, POLR2F, POLR2G, POLR2H, POLR2I, POLR2K, POLR3B, POLR3D, POLR3F, PPA2, PPP2CA, PPP2CB, PPP2R1B, PPP2R5B, PPP2R5D, PPP2R5E, PPP3CA, PRIM1, PRKAB2, PRKAR1A, PRKAR1B, PRKCA, PRKCB, PRKCG, PRLR, PROC, PSMA2, PSMA3, PSMA4, PSMA5, PSMA6, PSMA7, PSMA8, PSMB1, PSMB10, PSMB11, PSMB2, PSMB3, PTGIR, PTGIS, PTK2, PYCARD, PYGL, RAD51, RBCK1, RBL1, RBM8A, RBX1, RDH16, RELA, RFC1, RFC3, RFC4, RFC5, RHEB, RHOA, RHOB, RIPK1, RPA1, RPA2, RPA3, RPL10, RPL11, RPL13A, RPL14, RPL18, RPL18A, RPS27A, RRM2, RSPO3, RSU1, RXRA, SAR1B, SCN2B, SDC3, SDHB, SEC11C, SEL1L, SEMA5A, SHC1, SIPA1, SLC13A3, SLC16A1, SLC17A1, SLC18A2, SLC1A2, SLC1A4, SLC22A8, SLC27A5, SLC28A3, SLC39A10, SLC39A5, SLC43A2, SLC44A5, SLC6A13, SLC6A20, SLC8A2, SLCO1B1, SMAD2, SMAD4, SMURF2, SOS1, SOS2, SPRTN, ST3GAL1, ST8SIA3, STAM2, STAT3, STAT5A, STX1A, STX1B, STXBP1, SULT1C4, SUMO1, SYN2, TAB1, TAB2, TAS1R2, TBXAS1, TCP1, TH, TJP1, TLE4, TLN1, TLR3, TLR4, TNFRSF10B, TNFRSF1B, TNFSF13B, TNPO1, TOMM40, TRADD, TRIM25, TRPM3, TSG101, TUBB1, TUBB2B, UBA52, UBB, UBC, UGGT1, UGT1A1, UGT2B10, USO1, USP4, VCAN, WAPL, WASL, WNT2B, WNT5A, XRCC5, XRCC6, YWHAQ

Column: pcbi.1004765.s016.xlsx-A_Reactome_gene_lists-NUP153
Genes (647): ABCB7, ABCB8, ABCC3, ABRAXAS1, ACAA1, ACOT11, ACSBG2, ACTG1, ADAM10, ADAMTS13, ADAMTS3, ADAMTS4, ADAMTS5, ADCY2, ADCY7, ADCYAP1R1, ADH1C, ADORA2B, ADORA3, ADRA2C, ADRB1, AEBP2, AGO1, AGO4, AKAP5, AKT1, ALCAM, ALDH2, ALDH4A1, ALDOA, AMPD1, AMY2B, ANAPC11, ANKLE2, ANOS1, ANTXR1, AOC1, AP2B1, AP2S1, AP3B1, AP4B1, APEX1, APH1B, APOC3, APP, AQP4, AQP8, ARAF, ARAP2, AREG, ARF1, ARHGAP19, ARHGEF2, ARHGEF4, ARHGEF6, ARHGEF9, ARPC1A, ARPC4, ARRB1, ARRB2, ARSK, ASB14, ASIC4, ASIC5, ATG9A, ATM, ATP1A4, ATP5MF, ATP5PO, ATP6V0B, ATP6V1C1, ATP6V1C2, ATP6V1D, ATXN7L3, AVPR2, B2M, B4GALT3, B9D2, BABAM2, BAIAP2, BANF1, BBS12, BCAN, BCL2, BCO1, BCO2, BDKRB1, BLNK, BLOC1S3, BMP1, BOC, BRK1, BTK, BUB1, BUB3, C8A, CAB39L, CABIN1, CACNA1G, CACNA2D2, CALM1, CAMK2B, CAMK2D, CAMK2G, CASP7, CASP9, CCAR2, CCL3, CCNA1, CCNB1, CCNC, CCT2, CCT8, CD19, CD300LD, CD47, CD55, CD63, CD86, CDC20, CDC23, CDC25B, CDC26, CDC7, CDH10, CDH18, CDH3, CDIPT, CDK1, CDK2, CDK4, CDK7, CDKN1B, CDS2, CENPA, CENPQ, CENPU, CEP135, CEP162, CEP192, CEP41, CHD4, CHD8, CHMP4C, CHMP7, CHST14, CHST5, CLDN3, CLEC4D, CLSPN, CLTB, CNTN6, COL18A1, COL19A1, COL4A2, COL9A1, COL9A2, COLEC11, COPS7A, COPS7B, COX14, COX6C, COX7C, CPE, CPS1, CREB1, CREBBP, CRHR1, CRTC1, CSGALNACT2, CSK, CSNK1D, CSTF3, CTNNBL1, CTSA, CUBN, CUL1, CUL4B, CUL7, CYP26C1, CYP27B1, CYP2C8, CYP2S1, CYP39A1, CYP4F8, CYP7A1, DBP, DDX1, DDX6, DEFB107A, DEFB116, DEGS2, DFFA, DHRS9, DHX9, DLG1, DLG4, DNAJB6, DNAJC3, DNER, DPEP3, DPH2, DR1, DRC4, DRD1, DSG1, DUSP4, DUSP6, E2F1, E2F3, EBF1, ECSIT, EFNA2, EFNB2, EGF, EIF2B3, EIF3F, EIF3K, EIF4A1, EIF4E, ELK1, ELL, ELOVL7, EP300, ERCC3, ERCC6, ESD, ETS2, EXOSC4, EXOSC6, EXOSC8, F9, FANCB, FARP2, FBXO6, FBXW10, FBXW11, FBXW2, FCN3, FDX1, FDX2, FGF1, FGF17, FGF18, FGF4, FGF6, FGF8, FGF9, FGFR1, FGFR4, FKBP1A, FOLR1, FOXO1, FRS2, FRS3, FTCD, FUZ, FYN, FZD2, FZD5, FZR1, GABRA3, GABRR2, GALNT1, GAPDHS, GART, GBP6, GDF5, GH2, GINS3, GJA9, GJC1, GLB1L, GNAI1, GNAI3, GNAL, GNAT2, GNB3, GNB4, GNB5, GNE, GNG10, GNG11, GNG12, GNG2, GNG3, GNG7, GNG8, GNGT2, GOLGA2, GOT1, GP1BB, GPC4, GPT2, GRB2, GRIN2C, GRIN2D, GRPEL2, GSK3B, GSTA2, GTF2F1, GTF2H1, GTF2H2, GTF2H3, GTF2H4, GTF2H5, GUCA1C, GYG1, H2AB1, H2AC14, H2AC4, H2AC7, H2AX, H2BC11, H2BC12L, H2BC3, H2BC5, H2BC9, HAPLN1, HDAC1, HDAC11, HDAC7, HERC5, HIBADH, HK2, HLA-DQA1, HLA-DQB2, HLA-DRB1, HLA-DRB3, HLA-DRB4, HLA-E, HMGCR, HS3ST3B1, HSBP1, HSD17B4, HSP90AB1, HSPA1A, HSPG2, HUS1, HVCN1, IDH3G, IDUA, IFIT2, IFNA6, IFNB1, IFT43, IKBKB, IKBKG, IL2, INS, IPMK, IPO5, IQGAP1, IRAK3, ITCH, ITGB4, ITGB5, ITPR1, JAK1, JUN, KCNC2, KDM4D, KIF3A, KIF3B, KIF4A, KIF5B, KLK2, KMT2C, KPNB1, KRAS, L1CAM, LAMA5, LAMTOR5, LEF1, LEP, LIN52, LIN7A, LMAN1, LMCD1, LPCAT4, LPIN3, LSS, LTA, LYVE1, MAD1L1, MAD2L1, MAGED1, MAML1, MAML3, MAP2K6, MAP3K7, MAPK1, MAPK11, MAPK14, MAPK3, MAPKAP1, MARCO, MAX, MCM3, MCM5, MCM6, MCM7, MCM8, MDH2, MED1, MEF2C, MGAT4B, MME, MMP13, MMUT, MRE11, MRPL16, MRPL17, MRPL18, MTMR3, MTR, MUC5B, MYC, MYL7, MYL9, NANOG, NBN, NCBP1, NCBP2, NCOR2, NEB, NEFL, NFKBIA, NFKBIB, NIPAL3, NKX2-2, NLRP4, NME2, NOS3, NOSTRIN, NOTCH2, NPAS2, NPHS1, NPPA, NR1H3, NSMCE1, NTN4, NUDT2, NUDT21, NUP133, NUP155, NUP160, NUP205, NUP210, NUP35, NUP37, NUP43, NUP54, ORC1, ORC2, ORC3, OSGEP, P2RY4, P4HB, PAK1, PAK2, PAPOLA, PC, PCBP2, PCNA, PCSK6, PDE10A, PDE1A, PDE1B, PDE5A, PDK3, PEX19, PFKFB2, PHOSPHO1, PIGN, PIGW, PIK3C2B, PIK3CA, PKD1, PLA2G4A, PLA2G4B, PLA2G4D, PLA2G4E, PLA2G5, PLCD1, PLK1, PLXNA4, POLE2, POLR1C, POLR1D, POLR2A, POLR2C, POLR2D, POLR2E, POLR2F, POLR2H, POLR2J, POLR2K, POLR2L, POLR3C, POLR3E, POLR3G, PPP1CA, PPP2CB, PPP2R1A, PPP2R5A, PPP2R5C, PPP2R5E, PPP3CB, PPP3CC, PRCP, PRIM2, PRKACA, PRKAG1, PRKAR1B, PRKAR2A, PRKCB, PROCR, PSMA3, PSMA4, PSMA5, PSMA6, PSMA7, PSMA8, PSMB1, PSMB10, PSMB11, PSMB2, PSMB3, PSMB4, PTPN1, PTPN11, PYGM, RAC1, RACK1, RAD51AP1, RAPGEF1, RB1, RBBP4, RCHY1, RDH5, RFC1, RFC2, RFC4, RFC5, RHOB, RHOC, RIPK1, RIPK3, RNF111, RNPS1, RPA2, RPA3, RPL10A, RPL12, RPL14, RPL15, RPL18A, RPL19, RPS27A, RPS6, RSPO4, RXRA, SACM1L, SCARB1, SCN3A, SDC1, SDC4, SDHC, SEC11A, SEC13, SEMA6A, SHC1, SLC13A4, SLC16A3, SLC17A5, SLC1A3, SLC1A5, SLC29A1, SLC39A14, SLC39A6, SLC5A7, SLC6A12, SLC6A3, SLC8A3, SLCO1B3, SMAD3, SMAD5, SNAP25, SOS1, SPCS1, SRC, ST3GAL2, ST3GAL3, ST8SIA6, STAT5A, STAT5B, STRAP, STXBP1, SUGT1, SULT1E1, SYN3, SYT1, SYVN1, TAB2, TAB3, TAS1R3, TBXA2R, TESK1, TFDP1, TGIF1, TICAM1, TJP2, TK1, TLR4, TMPO, TNFRSF10A, TNFRSF25, TNFSF10, TNFSF14, TOMM5, TPH1, TRAF2, TRAF3, TRPM4, TSG101, TUBA1A, TUBB2A, TUBB3, UBA52, UBB, UBC, UBE2C, UBE2D1, UGGT2, UGP2, UGT1A4, UGT2B11, VWF, WNT3, WNT5A, WNT9A, XRCC6, XRN1, YWHAB, YWHAZ, ZBP1

Column: pcbi.1004765.s016.xlsx-A_Reactome_gene_lists-NUP155
Genes (641): ABCB8, ABCB9, ABCC5, ACACA, ACOT12, ACSF2, ACTN2, ADAM11, ADAMTS14, ADAMTS4, ADAMTS5, ADAMTS6, ADCY3, ADCY8, ADH4, ADM, ADORA2A, ADRA1A, ADRB1, ADRB2, AGO1, AGO2, AGPAT1, AGT, AHCYL1, AKAP9, AKT2, ALDH5A1, ALDH6A1, AMPD2, ANAPC13, ANGPT1, ANTXR2, AOC2, AP2M1, AP3S1, AP4E1, APBB1IP, APEX1, APOBEC3G, APOE, AQP5, ARAF, ARAP3, ARF1, ARHGAP20, ARHGEF25, ARHGEF3, ARHGEF6, ARHGEF7, ARNT, ARPC1B, ARPC5, ARRB2, ARSB, ASAH1, ASB15, ASH2L, ASIC5, ASPH, ATG9B, ATP1B1, ATP5MG, ATP6V0C, ATP6V1C2, ATP6V1D, ATP6V1E1, ATP6V1H, ATR, B4GALT1, B4GALT4, BAD, BBIP1, BBS2, BCAR1, BCL2L1, BCO2, BDKRB1, BDKRB2, BIRC5, BLOC1S1, BLOC1S4, BMP1, BRAF, BRD1, BRK1, BTK, BTRC, BUB1B, C8B, CACNA1H, CACNB2, CALM1, CAMK2A, CAMK2D, CAMK2G, CANX, CASP8, CBL, CBX2, CCL3L1, CCNA2, CCND1, CCT3, CD247, CD28, CD300LF, CD36, CD48, CD59, CD9, CDC14A, CDC23, CDC25C, CDC26, CDC27, CDH11, CDH2, CDH4, CDK1, CDK4, CDK6, CDKN1A, CDS1, CDT1, CENPA, CENPC, CENPT, CENPW, CEP152, CEP164, CEP250, CEP43, CEP57, CEPT1, CETP, CHEK1, CHMP5, CHST15, CHST6, CLDN4, CLEC4E, CLP1, CLPS, CLTC, CNKSR1, CNTNAP1, COL19A1, COL1A1, COL4A3, COL4A6, COL9A2, COL9A3, COLEC12, COPS7B, COPS8, COX16, COX7A2L, COX8A, CPN1, CREBBP, CRHR2, CRY1, CSPG4, CTDP1, CTLA4, CTNNBL1, CTSB, CWC15, CXCL8, CYB5A, CYP2A13, CYP2C9, CYP2W1, CYP46A1, CYP7B1, DDB1, DEFB108B, DFFB, DHDDS, DHRS3, DHX9, DIS3, DLG4, DMAC2L, DNA2, DNAJC2, DOCK1, DPH3, DRD2, DSG2, DTX1, DUS2, DUSP3, DUSP6, DUSP7, E2F1, E2F2, EDEM1, EEA1, EFNA3, EFNB3, EGF, EGFR, EGR2, EIF2B4, EIF3G, EIF4A1, EIF4A2, EIF4G1, ELK1, ELOC, ELP2, ENOPH1, ENPP7, EP300, ERCC2, EXOSC5, EXOSC7, EXOSC9, EZH2, FA2H, FADD, FANCC, FAU, FBXW10, FBXW11, FBXW2, FBXW4, FDX2, FDXR, FEN1, FES, FGA, FGF10, FGF16, FGF18, FGF19, FGF5, FGF7, FGF9, FGFR1, FOS, FOXO3, FRS2, FURIN, FYB1, FZD3, GABRA4, GABRR3, GALNT10, GATAD2A, GBE1, GBP7, GCDH, GCLC, GDA, GGT1, GGT5, GHR, GINS4, GJB1, GJC2, GLCE, GLI1, GNAI1, GNAI2, GNAS, GNAT3, GNB1, GNB4, GNB5, GNG10, GNG11, GNG12, GNG13, GNG3, GNG4, GNG8, GNGT1, GNPNAT1, GOLGA2, GORASP1, GP5, GPC5, GRB2, GRIA1, GRIN1, GRIN2D, GSK3B, GSTA3, GTF2F2, GTF2H2, GTF2H3, GTF2H4, GTF2H5, GUCY2D, GYG2, GZMM, H2AC14, H2AC6, H2AX, H2AZ1, H2BC1, H2BC11, H2BC12, H2BC12L, H2BC5, H2BC9, H3-3A, HACD1, HARS1, HDAC2, HDAC8, HGS, HIBCH, HK3, HLA-DQA2, HLA-DRA, HLA-DRB3, HLA-DRB4, HLA-DRB5, HLA-F, HMGCS1, HRAS, HS3ST4, HSCB, HSD3B7, HSP90AA1, HSPA1B, IBSP, ID1, IDH1, IFIT1, IFIT3, IFNA7, IFT46, IKBKB, IKBKG, IL2RA, INSM1, IPPK, IRAK1, IRAK4, IRF3, ISG15, ITGA2B, ITGA5, ITGB5, ITGB6, ITPR2, IZUMO1, JAG1, JAK1, JAK2, KAT2A, KAT5, KCNC3, KCNJ10, KDM5A, KERA, KIF4B, KIF5C, KIFAP3, KL, KLK3, KMT2D, KNL1, KREMEN1, KSR1, L2HGDH, LAMB1, LEF1, LIN54, LIN7B, LMAN1L, LMOD1, LTB, LZTFL1, MAD2L1, MAML2, MAMLD1, MAP2K6, MAP2K7, MAPK1, MAPK12, MAPK3, MAPK7, MAPKAP1, MASP1, MAT1A, MCM4, MCM6, MCM7, MCM8, MEF2A, MEF2C, MEN1, MGAT4C, MIA2, MLST8, MMP14, MNAT1, MRPL17, MRPL18, MRPL19, MSMO1, MTMR4, MTRR, MUC6, MYL9, NAALAD2, NAGLU, NAPSA, NARS1, NBN, NCBP2, NEDD4L, NEK2, NEK6, NELFA, NFKBIB, NIPAL4, NKX6-1, NME4, NOD1, NR1D1, NR1H4, NR5A1, NRAS, NSMAF, NSMCE2, NUP153, NUP160, NUP188, NUP210, NUP214, NUP37, NUP43, NUP50, NUP62, OR10G2, ORC1, ORC2, ORC3, ORC4, P2RY6, P4HB, PABPN1, PAK1, PAK2, PAK3, PALB2, PARN, PARP1, PAX6, PC, PCCA, PCF11, PDE11A, PDE1B, PDE1C, PDE9A, PDK4, PEX3, PFKFB3, PIGO, PIGX, PIK3C2G, PIK3CA, PIK3R1, PIN1, PITPNA, PKD2, PKMYT1, PLA2G10, PLA2G4B, PLA2G4C, PLA2G4F, PLBD1, PLCD3, PLK1, PLXNB1, PNKP, POLH, POLR1D, POLR1E, POLR2B, POLR2D, POLR2E, POLR2F, POLR2G, POLR2I, POLR2K, POLR2L, POLR3A, POLR3D, POLR3F, POLR3GL, PPARA, PPP1CB, PPP2CA, PPP2R1A, PPP2R1B, PPP2R5B, PPP2R5D, PPP3CC, PPP3R1, PRIM1, PRKACB, PRKAG2, PRKAR2A, PRKAR2B, PRKCG, PRKG2, PROC, PROS1, PSEN2, PSMA1, PSMA4, PSMA5, PSMA6, PSMA7, PSMA8, PSMB1, PSMB10, PSMB11, PSMB2, PSMB3, PSMB4, PSMB5, PTCH1, PTPN11, PTPN6, PUS1, RAC2, RAD1, RAD51B, RAP1A, RARS2, RASGRF1, RDH10, RDH8, RELA, REN, REV1, RFC1, RFC2, RFC3, RFC5, RHOC, RNF31, ROCK1, RPA1, RPA3, RPL10, RPL11, RPL13, RPL15, RPL17, RPL19, RPL21, RPS27A, RPS6KB1, S100A12, SAR1B, SCN3B, SDC2, SDHD, SEC11C, SEC23A, SEMA3A, SEMA6D, SHC1, SLC13A5, SLC16A8, SLC17A6, SLC1A6, SLC29A2, SLC39A2, SLC39A7, SLC44A1, SLC6A1, SLC6A14, SLC6A5, SLC9A1, SMAD2, SMAD4, SMAD6, SOS1, SPCS2, ST3GAL3, ST3GAL4, STAT5B, STIM1, STUB1, STX1A, SULT2A1, SYK, SYT1, TAB3, TAS2R1, TCAP, TGFB1, TGIF2, TIRAP, TK2, TNFRSF10B, TNFRSF4, TOMM6, TP53, TPH2, TPTE, TRADD, TRAF2, TRAF6, TRPM5, TUBA1B, TUBA1C, TUBB2B, TUBB4A, TXN, UBA52, UBB, UBC, UBE2C, UBE2D1, UBE2D2, UGGT1, UGT2B15, UNC13B, UROD, VASP, WEE1, WNT3A, WWC1, XIAP, YES1, YWHAB, YWHAZ, ZBP1

Column: pcbi.1004765.s016.xlsx-A_Reactome_gene_lists-NUP160
Genes (624): ABCB9, ABCC1, ABCC8, ACACB, ACOT13, ACSF3, ACTR2, ADAM22, ADAMTS15, ADAMTS5, ADAMTS6, ADAMTS7, ADAMTS8, ADCY4, ADCY9, ADH5, ADM2, ADRA1B, ADRB2, ADRB3, AGO2, AGO3, AGTR2, AHCYL1, AKAP9, AKT3, ALDH2, ALDH7A1, AMPD3, ANAPC2, ANK1, AOC3, AP1B1, AP2A1, AP2S1, AP4B1, AP4M1, APOA1, APOF, AQP6, ARF1, ARHGAP1, ARHGAP22, ARHGEF4, ARHGEF7, ARHGEF9, ARPC2, ARPP19, ARRB1, ASAH2, ASB16, ASF1A, ASPH, ATP1B2, ATP5PO, ATP6V0D1, ATP6V1D, ATP6V1E1, ATP6V1E2, ATRIP, AURKB, AXIN1, B2M, B3GALT6, B4GALT2, B4GALT5, BAD, BBS1, BBS4, BCL2L11, BDKRB2, BECN1, BEST1, BLOC1S6, BLZF1, BRAF, BRAP, BRD8, BRS3, BSG, BTK, BUB3, C8G, CACNA1I, CACNB3, CALM1, CAMK2A, CAMK2B, CAMK2G, CASP9, CBL, CBX4, CCL4, CCNC, CCT4, CD247, CD28, CD300LG, CD4, CD58, CD74, CD80, CDC16, CDC26, CDC27, CDC42, CDC73, CDH12, CDH24, CDH5, CDK1, CDK19, CDK2, CDK6, CDK8, CDKN1A, CDKN1B, CDS2, CENPC, CENPE, CENPU, CEP164, CEP192, CEP290, CEP63, CFB, CFD, CHAT, CHMP2A, CHMP6, CHST3, CKS1B, CLDN5, CLEC6A, CLSPN, CNKSR1, CNKSR2, COL1A1, COL1A2, COL4A4, COL9A3, COMP, COPS8, COX11, COX18, COX7B, CPSF1, CREBBP, CRY2, CSNK1A1, CSNK2A1, CSPG5, CTNNB1, CTSC, CTSK, CUBN, CUL4A, CWC15, CXXC1, CYB5R3, CYC1, CYP2A6, CYP2J2, CYP3A4, CYP7A1, CYP8B1, DDB2, DDX23, DEFB110, DEFB118, DHH, DHRS4, DHX38, DNAJC7, DNM1, DNM1L, DOCK10, DOLK, DPH5, DRD3, DSG3, DTX2, DUSP4, DUSP7, E2F2, E2F3, ECSIT, EDC3, EFNA4, EGFR, EIF2B5, EIF3H, EIF4A2, EIF4A3, ELAC2, ELK1, ELL, ELOB, ELP3, EP300, EPB41L1, EPHB1, ERBB2, ERCC1, ERCC3, ERN1, EXO1, EXOSC6, EXOSC8, EXTL3, F7, FANCD2, FBXW11, FBXW2, FBXW4, FBXW5, FDXR, FGB, FGF16, FGF17, FGF19, FGF2, FGF6, FGF8, FGFBP1, FGFR1OP2, FGFR2, FMOD, FOS, FRS2, FTH1, FYN, FZD4, FZR1, GABRA5, GALC, GALNT11, GAMT, GATAD2B, GC, GCK, GCLM, GGT5, GGT6, GJB2, GJD2, GLI2, GLRA1, GMPR, GNAI2, GNAI3, GNAT3, GNB1, GNB2, GNB5, GNG10, GNG11, GNG12, GNG13, GNG2, GNG4, GNG5, GNGT1, GNGT2, GORASP1, GOSR2, GP9, GPC1, GPC6, GRAP2, GRB2, GRIA2, GRIN2A, GRK2, GSTA4, GSTZ1, GTF2H1, GTF2H3, GTF2H4, GTF2H5, GUCY2F, GYS1, H2AB1, H2AC4, H2AC7, H2AZ1, H2BC1, H2BC11, H2BC12, H2BC12L, H2BC13, H2BC3, H2BC5, H2BC9, HACD2, HARS2, HBEGF, HDAC1, HDAC3, HDAC9, HENMT1, HERC2, HERC5, HLA-A, HLA-DQB1, HLA-DRB1, HLA-DRB4, HLA-DRB5, HLA-G, HMGB1, HMGN1, HNRNPD, HRAS, HS3ST5, HSD17B10, HSF1, HSPA1L, HSPA9, HSPB1, IDI1, IFITM1, IFNA8, IFT52, IGH, IKBKG, IL1B, IL2RB, IRAK2, IRF3, IRF7, ISYNA1, ITGA2, ITGA8, ITGB3, ITGB8, ITPR1, ITPR3, IZUMO2, JAG2, KAT2B, KCNC4, KCNJ12, KDM5B, KDR, KDSR, KIF5A, KL, KMT2E, KPNA1, KRAS, KREMEN2, LAMA1, LAMB2, LCK, LCN1, LDHA, LIG1, LIN7C, LIN9, LMAN2, LNPEP, LRP5, LTBR, LUM, MAFA, MAML3, MAP2K1, MAP3K7, MAPK1, MAPK14, MAPK8, MCHR1, MCM5, MCM7, MCM8, MDM2, MEF2B, MEF2D, MGAT5, MLYCD, MMP1, MMP15, MMUT, MNAT1, MPI, MRE11, MRI1, MRPL18, MRPL19, MRPL2, MSN, MSR1, MT-ATP6, MTMR6, MTOR, MUC7, MVD, MYBPC1, MYC, MYLK, MYO5A, NCAM1, NCBP1, NCOA1, NEFL, NEK7, NELFB, NOD2, NR1I2, NR6A1, NRIP1, NSMCE4A, NUDT21, NUP155, NUP188, NUP205, NUP214, NUP35, NUP43, NUP50, NUP54, NUP85, OAT, OR10G3, ORC2, ORC3, ORC4, ORC5, OTUD7B, P2RY2, PABPC1, PAK2, PAK3, PAK4, PAPOLA, PARP1, PARP2, PAX6, PCCB, PCK1, PCNA, PCSK1, PDCD6IP, PDE1A, PDE1C, PDP1, PFKFB4, PIGP, PIK3CA, PIK3CB, PIK3R2, PIP, PLA2G12A, PLA2G4C, PLA2G4D, PLA2G5, PLCE1, PLCG1, POLB, POLI, POLR1E, POLR2C, POLR2E, POLR2F, POLR2G, POLR2H, POLR2J, POLR2L, POLR3A, POLR3B, POLR3E, POLR3G, POLR3H, PPA1, PPP1CC, PPP2CA, PPP2CB, PPP2R1B, PPP2R5C, PPP2R5D, PPP2R5E, PPP3R1, PRDX1, PRIM2, PRKACA, PRKACG, PRKAG3, PRKAR2B, PRKG1, PRTN3, PSENEN, PSMA1, PSMA2, PSMA5, PSMA6, PSMA7, PSMA8, PSMB1, PSMB10, PSMB11, PSMB2, PSMB3, PSMB4, PSMB5, PSMB6, PTPN1, PTPN6, PTPRK, PTS, PUS7, PYGO1, RAB11A, RAC1, RAD1, RAD17, RAD50, RAD51C, RAP1B, RASGRF2, RDH11, RELA, REV3L, RFC2, RFC3, RFC4, RHO, RHOA, RIPK1, RNF125, ROCK2, RPA1, RPA2, RPL10A, RPL12, RPL13A, RPL17, RPL18, RPL21, RPL22, RPS10, RPS27A, RPTOR, RRM1, RUNX2, S100B, SARS2, SCN4A, SDC1, SDC3, SEC24A, SEMA7A, SERPINA5, SERPINE1, SFN, SH2B1, SHC1, SHH, SLBP, SLC14A1, SLC17A7, SLC1A7, SLC29A3, SLC39A3, SLC39A8, SLC3A2, SLC44A2, SLC6A11, SLC6A15, SLC6A6, SMAD3, SMAD7, SOS1, SPCS1, SPCS3, ST3GAL4, ST3GAL6, STAB2, STXBP1, SUCLA2, SULT2B1, TAS2R10, TGFB1, THBS1, TLR1, TMOD1, TNF, TNFRSF6B, TNFSF10, TOMM7, TPO, TPTE2, TRAF2, TRAF3, TRAF6, TRIM24, TRIM33, TRPC3, TRPM6, TUBA1C, TUBA3C, TUBB3, TUBB4B, TXNIP, TYMP, TYMS, UBA52, UBB, UBC, UBE2C, UBE2D1, UBE2D3, UBE2E1, UBN1, UGGT2, UGT2B17, UNC13B, UROS, VAMP2, VAV1, WNT4, WWTR1, YWHAZ, ZFP36, ZFP36L1

Column: pcbi.1004765.s016.xlsx-A_Reactome_gene_lists-NUP188
Genes (619): ABCC1, ABCC10, ABCD1, ABRAXAS1, ACAD10, ACOT2, ACSL1, ACTR3, ADAM23, ADAMTS16, ADAMTS6, ADAMTS7, ADAMTS8, ADAMTS9, ADCY5, ADCYAP1, ADH6, ADORA1, ADRA1D, ADRB3, AGO1, AGO3, AGO4, AGT, AKAP5, AKT1, ALB, ALDH5A1, ALDH9A1, ANAPC4, ANK2, ANXA1, AP1G1, AP2A2, AP4E1, AP4S1, APP, APRT, AQP7, ARHGAP10, ARHGAP23, ARHGEF6, ARHGEF9, ARPC3, ARPP19, ARRB2, ASB17, ATG10, ATP10A, ATP1B3, ATP6V0D2, ATP6V1E1, ATP6V1E2, ATP6V1F, ATP6V1H, AURKA, AXIN2, B3GAT1, B4GALT3, B4GALT6, B9D2, BABAM1, BAD, BANF1, BBS10, BBS5, BCL10, BEST2, BID, BLOC1S1, BMP1, BRAP, BRMS1, BRS3, BST2, BUB1, C9, CACNA1S, CAMK2B, CAMK2D, CAPN1, CARD11, CASP1, CASR, CBX6, CCL5, CCNB1, CCT5, CD19, CD247, CD33, CD3G, CD4, CD84, CD86, CD8B, CDC20, CDC27, CDH13, CDH3, CDH6, CDK1, CDK11A, CDK7, CDK8, CDKN1B, CDON, CDT1, CENPE, CENPF, CENPW, CEP192, CEP250, CEP41, CEP70, CEPT1, CERK, CES1, CFH, CFL1, CHEK1, CHKA, CHMP2A, CHMP7, CHRM3, CHST7, CHUK, CLDN6, CLEC7A, CLINT1, CLPS, CLTA, CNKSR1, CNKSR2, CNTN1, COL1A2, COL20A1, COL4A5, COX14, COX19, COX7C, CPSF2, CRK, CRKL, CRYBA4, CSF2, CSNK1D, CSNK1E, CSNK2A2, CTSB, CTSD, CTSL, CTSZ, CUL1, CUL4A, CUL4B, CYCS, CYFIP1, CYP2A7, CYP2U1, CYP3A43, CYP7B1, CYP8B1, DAAM1, DAG1, DCN, DCP2, DDX23, DEFB112, DEFB119, DHRS9, DHX38, DMAC2L, DNA2, DNM2, DOCK11, DOLPP1, DPH6, DRD4, DSG1, DSP, DTX4, DUSP6, E2F3, ECT2, EDC4, EED, EFNA5, EIF2S1, EIF3I, EIF4B, EIF4E, ELK1, ELL, ELP4, EPHB2, EPRS1, ERBB2, ERCC2, ERCC6, EXOSC7, EXOSC9, EXTL3, FABP4, FANCE, FBXW11, FBXW4, FBXW5, FBXW7, FGF17, FGF18, FGF2, FGF20, FGF7, FGF9, FGFBP2, FGG, FKBP14, FKBP4, FOS, FRS2, FTL, FZD1, FZD5, GAB2, GABRA6, GALNT12, GATM, GBA1, GGCT, GGT7, GINS1, GJB3, GJD3, GLB1, GLI3, GLRA2, GMPR2, GNAI3, GNAL, GNAO1, GNAZ, GNB2, GNB3, GNG10, GNG11, GNG12, GNG13, GNG2, GNG3, GNG5, GNG7, GNGT2, GOSR2, GOT1, GPC2, GPS1, GRAP2, GRB2, GRIA1, GRIA3, GRIK3, GRIN2B, GRK2, GSK3B, GSTA5, GTF2H1, GTF2H2, GTF2H4, GTF2H5, GXYLT1, GYS2, H2AB1, H2AC11, H2AC14, H2AC4, H2AC6, H2AX, H2BC1, H2BC11, H2BC12, H2BC12L, H2BC13, H2BC14, H2BC3, H2BC9, HAAO, HACD3, HCN1, HDAC1, HDAC3, HDAC4, HERC2, HES1, HIRA, HLA-B, HLA-DPA1, HLA-DQB2, HLA-DRB3, HLA-DRB5, HMGB1, HS3ST6, HSD11B1, HSD17B4, HSP90AA1, HSPA1A, HSPA2, HSPA6, HSPD1, HSPG2, IARS1, IFITM2, IFNB1, IFT57, IGF2BP1, IGL, IKBKB, IL2RG, INSIG1, IRAK1, ISG15, ISY1, ITGA2B, ITGAV, ITPK1, ITPR1, ITPR2, IVD, IZUMO3, JAK2, JUN, JUNB, KCND1, KCNJ1, KCNJ15, KDM5C, KERA, KIF5B, KLB, KNL1, KPNA2, KRAS, LAMA2, LAMB3, LCK, LCN12, LDHB, LFNG, LMAN2L, LRP5, LRP6, LRRFIP1, LSS, LTA4H, LTBP1, LYN, MAD2L1, MADD, MAMLD1, MAOA, MAP2K2, MAP2K4, MAP3K14, MAPK11, MAPK3, MAPK9, MCM2, MCM6, MCM8, MECOM, MED1, MEF2C, METAP1, MGLL, MIB1, MKKS, MLST8, MMP16, MMP2, MRPL19, MRPL2, MRPL20, MT-ATP8, MTAP, MTERF1, MTMR7, MUCL1, MUS81, MVD, MVK, MYBL2, MYBPC2, MYH1, MYL11, NCAN, NCBP1, NCBP2, NCOA1, NCOA2, NEFL, NEK9, NELFCD, NEUROD1, NGF, NR1I3, NRAS, NRP1, NUMB, NUP107, NUP160, NUP205, NUP210, NUP35, NUP37, NUP50, NUP54, NUP62, NUP88, OR10G4, ORC1, ORC3, ORC4, ORC5, ORC6, OSBP, OTULIN, PABPN1, PAIP1, PAK1, PAK3, PAK6, PBX1, PCF11, PCK2, PCNA, PCSK1, PDE1A, PDE1B, PDE3B, PDP2, PDX1, PFKL, PGA3, PHGDH, PHYH, PIGQ, PIK3CB, PIK3R1, PIK3R3, PLA2G1B, PLA2G4A, PLA2G4D, PLA2G4E, PLCB1, PLCG1, POLA1, POLD1, POLK, POLR2A, POLR2D, POLR2E, POLR2F, POLR2G, POLR2H, POLR2I, POLR2K, POLR3A, POLR3B, POLR3C, POLR3F, POLR3GL, POLR3K, POU5F1, PPARA, PPM1A, PPP1CB, PPP2CB, PPP2R1A, PPP2R5A, PPP2R5D, PRDX2, PRKACA, PRKACB, PRKCQ, PRKG2, PRSS1, PSMA1, PSMA2, PSMA3, PSMA6, PSMA7, PSMA8, PSMB1, PSMB10, PSMB11, PSMB2, PSMB3, PSMB4, PSMB5, PSMB6, PSMB7, PTPN11, PYGO2, QTRT1, RAB11FIP3, RAC2, RAD17, RAD50, RAD51, RAD51D, RAF1, RAPGEF3, RDH13, RELA, RFC1, RFC3, RFC4, RFC5, RHEB, RHOB, RIPK1, RIPK3, RLBP1, RNF135, RPA2, RPA3, RPL11, RPL13, RPL14, RPL18, RPL18A, RPL22, RPL23, RPS11, RPS27A, RPS6KA1, RRAGA, RRM2, RXRA, SAA1, SCARA5, SCN4B, SDC2, SDC4, SDCBP, SEC11A, SEC24B, SERPINA5, SERPINC1, SHARPIN, SLC14A2, SLC17A8, SLC25A10, SLC29A4, SLC38A2, SLC39A4, SLC44A3, SLC6A12, SLC6A18, SLC6A7, SLC7A10, SMAD2, SMAD4, SMAD9, SMO, SMURF1, SNAP25, SNRPB, SOCS1, SOS1, SPCS2, SPR, ST3GAL4, ST3GAL5, SUCLG1, SULT4A1, SYN1, SYT1, TARS2, TAS2R13, TCN2, TEK, TFDP1, TGFBR1, TLR10, TMED2, TMOD2, TNC, TNFAIP3, TNFSF11, TOMM70, TRA, TRADD, TREM2, TRPC6, TRPM7, TSHB, TUBA3C, TUBA4A, TUBB4A, TUBB6, TUSC3, TYMS, UBA52, UBB, UBC, UBE2D1, UBE2E1, UFD1, UGT2B28, VAC14, VAMP2, VHL, VPS28, WNT5A, XIAP, YAP1, YES1, ZMYM2

Column: pcbi.1004765.s016.xlsx-A_Reactome_gene_lists-NUP205
Genes (604): ABCC10, ABCC11, ABCD4, ACAD11, ACOT4, ACSL3, ACVR1B, ADAMTS17, ADAMTS7, ADAMTS8, ADAMTS9, ADCY6, ADCYAP1R1, ADH7, ADIPOQ, ADORA2A, ADRA2A, AGER, AGO2, AGO4, AGRN, AGTR1, AHCYL1, AKT1S1, ALDOA, AMD1, ANAPC5, ANK3, AP1M1, AP2A1, AP2B1, AP4M1, APLN, APP, AQP8, ARHGAP11A, ARHGAP24, ARHGEF7, ARL2, ARPC4, ARRB1, ASB18, ATG101, ATIC, ATM, ATP10B, ATP2A1, ATP6V0E1, ATP6V1E2, ATP6V1F, ATP6V1G1, AURKB, AVP, B2M, B3GAT2, B4GALT4, B4GALT7, BAD, BAIAP2, BARD1, BBS12, BBS7, BCL2L11, BCL9, BEST3, BIRC2, BLOC1S3, BRAF, BRK1, BRPF1, BSG, BTC, BTRC, BUB1B, C3, CACNB1, CAMK2D, CAMK2G, CAPNS1, CASP9, CAV1, CBL, CBX8, CCK, CCL7, CCNB2, CCT8, CD28, CD34, CD3G, CD46, CD8B, CDC16, CDC23, CDC42, CDH15, CDH4, CDH7, CDK1, CDK11B, CDKN1A, CDKN2A, CEACAM1, CENPF, CENPH, CEP250, CEP290, CEP57, CEP72, CERS1, CES2, CFHR3, CGAS, CHAT, CHD9, CHEK2, CHKB, CHMP2B, CHST9, CKS1B, CLDN7, CLTA, CLTB, CLU, CNGA1, CNKSR2, COL20A1, COL21A1, COL4A6, COL6A1, COX16, COX20, COX8A, CPSF3, CREB1, CREBBP, CRIPTO, CRKL, CSF2, CSF2RA, CSNK1A1, CSNK1E, CSNK1G2, CSNK2B, CTDP1, CTSD, CTSG, CTSS, CUL4B, CYFIP2, CYP2B6, CYP3A5, CYP4A11, CYP8B1, DBF4, DCTN1, DDB1, DEDD2, DEFB113, DEFB121, DHFR, DHX38, DHX9, DIABLO, DKC1, DLAT, DNM3, DOCK2, DPAGT1, DPH7, DRD5, DSG2, DUSP7, DVL1, E2F4, EFNB1, EIF2S2, EIF3J, EIF4A1, EIF4E, EIF4E2, ELP5, EME1, EP300, EPHB3, ERBB3, ERCC2, ERCC3, ERCC8, ETFA, EXOSC8, EZH2, F11R, F5, FADD, FANCF, FBXW11, FBXW5, FBXW7, FBXW9, FFAR1, FGD1, FGF18, FGF19, FGF2, FGF20, FGF22, FGF8, FGFBP3, FGFR2, FKBP14, FNTA, FOS, FRS3, FZD10, FZD6, GAB1, GABRB1, GALNT13, GBA2, GGT1, GINS2, GJB4, GJD4, GLB1L, GLRA3, GML, GMPS, GNAL, GNAO1, GNAS, GNAT1, GNB1, GNB3, GNB4, GNG11, GNG12, GNG13, GNG2, GNG3, GNG4, GNG7, GNG8, GOT1, GOT2, GP1BA, GPC3, GPR161, GRB2, GRIA1, GRIA2, GRIA4, GRIN2C, GSTK1, GTF2H2, GTF2H3, GTF2H5, GXYLT2, H1-1, H2AB1, H2AC12, H2AC6, H2AC7, H2AX, H2AZ1, H2BC1, H2BC11, H2BC12, H2BC13, H2BC14, H2BC15, H2BC3, H2BC5, H3-3A, HACD4, HAL, HBA1, HCN2, HDAC2, HDAC3, HDAC5, HELZ2, HERPUD1, HES5, HLA-A, HLA-C, HLA-DPB1, HLA-DRA, HLA-DRB4, HMGB1, HS6ST1, HSD11B2, HSD3B7, HSP90AA1, HSP90AB1, HSPA6, HSPA8, HSPH1, IARS2, IDH1, IDH3G, IFIH1, IFITM3, IFT74, IKBKB, IKBKE, IKBKG, IL3, INO80, INSIG2, IRAK2, ITGA2B, ITGA7, ITGB1, ITGB5, ITPKA, ITPR2, ITPR3, IZUMO4, JAK1, JUN, KCND2, KCNJ10, KCNJ16, KDM5D, KIF5C, KL, KPNA3, KRAS, KSR1, LAMA3, LAMC1, LCAT, LCK, LCN15, LIG1, LMAN1, LRP6, LTBP2, LTC4S, LUM, MAD2L1, MAML1, MAP2K1, MAP2K6, MAP3K7, MAPK1, MAPK12, MAPKAPK2, MCCC1, MCFD2, MCM3, MCM7, MDH2, MDK, MDM2, MED1, MEF2C, MEF2D, MEN1, METAP2, MGST1, MIB2, MKNK1, MMP17, MNAT1, MRPL2, MRPL20, MRPL21, MTERF1, MTOR, MTR, MYBPC3, MYH10, MYH13, NANP, NBN, NCAN, NCBP2, NCOA2, NCOR1, NEK2, NELFA, NELFE, NEUROG3, NFKB2, NR1H4, NR2C1, NRAS, NSD1, NSDHL, NTRK1, NUP107, NUP133, NUP188, NUP210, NUP214, NUP37, NUP43, NUP54, NUP62, NUP85, NUP93, OCRL, OGN, OR10G6, ORC1, ORC2, ORC4, ORC5, ORC6, PAG1, PAK1, PAK2, PAK5, PAN2, PAPOLA, PAPPA, PCNA, PCSK2, PDE1B, PDE2A, PDPK1, PDPR, PFKFB1, PFKM, PGA4, PIGS, PIK3CA, PIK3CD, PIK3R2, PKLR, PLA2G2A, PLA2G4E, PLA2G4F, PLCB1, PLCB2, PLCG2, PLPP1, POLA2, POLD1, POLD2, POLR2A, POLR2B, POLR2E, POLR2F, POLR2G, POLR2H, POLR2I, POLR2J, POLR2L, POLR3B, POLR3C, POLR3D, POLR3G, POLR3H, PPARGC1A, PPFIA1, PPM1A, PPP1R12A, PPP2CA, PPP2R1A, PPP2R1B, PPP2R5B, PPP2R5E, PRDX3, PRKAA1, PRKACA, PRKACB, PRKACG, PRKCD, PRSS3, PSAT1, PSMA1, PSMA2, PSMA3, PSMA4, PSMA7, PSMA8, PSMB1, PSMB10, PSMB11, PSMB2, PSMB3, PSMB4, PSMB5, PSMB6, PSMB7, PSMB8, PTGIR, PTK2, PTPN6, PXN, QTRT2, RAB3IP, RAD18, RAD50, RAD51, RAD51AP1, RAPGEF4, RARS1, RBBP5, RBBP8, RBCK1, RBL1, RBM8A, RDH14, RDX, RELA, RFC2, RFC4, RFC5, RHOA, RHOC, RICTOR, RIPK2, RNF216, RPA1, RPA3, RPE65, RPL12, RPL13A, RPL15, RPL18A, RPL19, RPL23, RPL23A, RPS12, RPS27A, RPS6KA2, RPTOR, RRAGB, RRM2B, S100A12, SCGB3A2, SCN5A, SCP2, SDC3, SEC11C, SEC24C, SERPINC1, SERPIND1, SH3GL2, SLC16A1, SLC1A1, SLC32A1, SLC33A1, SLC39A5, SLC44A4, SLC6A13, SLC6A19, SLC6A9, SLC7A11, SMAD3, SMARCD3, SMURF1, SMURF2, SNAP25, SNRPD3, SOCS2, SOX2, SPCS3, SRC, ST3GAL1, ST3GAL6, ST6GAL1, STX1A, SUCLG2, SYN2, TAS2R14, TGFBR2, TICAM1, TLR2, TMOD3, TNFRSF1A, TNFSF13, TP53, TRAF2, TRAPPC4, TRB, TRPC7, TRPM8, TSLIG3B, TUBA4A, TUBB1, TUBB4B, TYROBP, UBA52, UBB, UBC, UBE2C, UBE2E1, UCK1, UGT2B4, USP8, VAMP2, VARS2, VCAN, VCP, VPS25, VPS37A, WASL, WNT5B, YWHAB
